Gene lists read by software from the paper's tables and supplementary files (Rummagene). Names were converted to human gene symbols, whatever the organism studied; row order is not kept.

Genes (14): ATM, CCND1, CDKN2A, CREBBP, FGFR1, HRAS, KRAS, LIN28B, MDM2, MDM4, NF1, NRAS, PTPN11, TP53
Column: cancers-13-04360.nxml--Gene
Caption: with the majority of alterations affecting ALK both in the study and control group (**Table 2**)  Type of mutations in the study group (N = 22 in 21 patients) and the control group (N = 22 in 19 patients)ALK mutationsALK amplificationsHRASNRASKRASNF1LIN28BCCND1FGFR1PTPN11TP53ATMMDM2MDM4CDKN2ACREBBP

Paper: PMC8430929
